Paper: PMC9597880
Source: Rummagene, which extracts columns of genes from supplementary tables. Genes are given as human symbols even where the study used another organism, and not in the table's order.

Column: fphar-13-1005702.nxml--Gene_biomarkers
Genes (14): DRD3, DRD4, HTR2A, DRD2, ABCB1, CYP3A4, DRD1, FKBP5, ITIH3, NTRK2, COMT, HTR1A, HTR3A, CYP2C19
